Paper: PMC7005275
Gene lists read by software from the paper's tables and supplementary files (Rummagene). Names were converted to human gene symbols, whatever the organism studied; row order is not kept.

Column: 41467_2020_14620_MOESM7_ESM.xlsx-Sheet1-Gene_Symbol
Caption: tested an anchor screening strategy that uses only SpyoCas9 to generate both knockouts (Fig. **4**)  Supplementary Data 4
Genes (1237): AAAS AASDH ABCB8 ABHD12 ABHD13 ABHD14B ABHD5 ACAA1 ACAD9 ACBD4 ACLY ACOD1 ACSF3 ACSL4 ACTR1A ACTR5 ACVR2A ADAM23 ADAMTS15 ADARB2 ADGRF1 ADM2 ADM5 ADRB2 ADRM1 ADSL AFG2A AGAP4 AGTPBP1 AGTR2 AK9 AKAP11 AKAP7 AKR1A1 ALG11 AMD1 AMOTL1 AMOTL2 ANAPC11 ANAPC5 ANGPTL8 ANK3 ANKRD13A ANKRD30B ANKRD52 ANO5 ANXA9 AP1S3 AP2M1 APH1B APOA2 APOBEC3A APOC3 ARF1 ARFRP1 ARHGAP12 ARHGAP15 ARHGAP19 ARHGAP21 ARHGAP29 ARHGAP42 ARHGDIA ARHGEF2 ARHGEF40 ARID4B ARL3 ARL6IP1 ARMC7 ARMH4 ARNT ARPC3 ARSK ARX ASB15 ASPRV1 ASTL ATAD1 ATG101 ATG2A ATG9A ATL2 ATM ATP11B ATP13A1 ATP13A3 ATP5F1A ATP6AP2 ATP6V0B ATP6V0C ATP6V1F ATXN7L3 B4GALT1 BAG4 BAK1 BANF2 BARD1 BAX BBS12 BCAP31 BCDIN3D BCL2 BCL2L1 BCL2L2 BEX4 BIRC5 BNC2 BOD1L1 BORCS6 BPTF BRCA1 BRD2 BRD7 BRD9 BRIX1 BSCL2 BTN3A1 BUB1B BUB3 BUD23 C10orf120 C11orf97 C16orf78 C18orf63 C1orf87 C2 C2CD4B C4orf51 C6 CACNB2 CACNG1 CALHM3 CAND1 CAPS2 CBFB CBLN2 CCDC14 CCDC172 CCDC190 CCDC34 CCDC38 CCDC54 CCDC85C CCDC90B CCNA2 CCNC CCNH CCNP CCR8 CCS CCT3 CCT5 CCT6A CD14 CD22 CD247 CD55 CD72 CD8A CDC20 CDC27 CDC6 CDC7 CDK1 CDK2 CDK6 CDKN1A CDS2 CDX4 CEACAM18 CEBPA CENPO CENPQ CENPU CENPW CEP120 CEP131 CEP162 CEP57L1 CEP85L CEPT1 CERCAM CERS2 CFAP107 CFAP184 CFAP298 CFAP298-TCP10L CFAP99 CFTR CHAF1B CHCHD10 CHD1L CHD8 CHEK1 CHEK2 CHMP3 CHMP7 CHP1 CHRNA3 CHTOP CHURC1-FNTB CIAO1 CIAO2B CLEC2A CLPTM1 CMIP CNMD CNN1 CNOT10 CNOT2 CNOT4 CNOT7 COG3 COG4 COG5 COG7 COIL COL11A1 COL27A1 COL9A1 COP1 COPA COPB2 COPE COPS5 COPZ1 COQ7 COTL1 COX15 COX16 COX6A2 COX7A2 CPAMD8 CPLANE1 CPNE9 CPSF3 CPXCR1 CRNKL1 CRTAM CRYM CSE1L CSGALNACT1 CSNK2A1 CST6 CSTL1 CTSD CUEDC1 CUL3 CUL5 CWC22 CXCL14 CYB5B CYCS CYLC1 CYP24A1 CYP2A7 CYP4F11 CYTH4 DAP DARS2 DBI DBR1 DBX1 DCTN2 DCTN5 DDX19A DDX59 DDX6 DDX60 DEFB134 DENND1B DENND2C DEPDC4 DET1 DGKE DHDDS DHX29 DHX35 DHX36 DHX8 DICER1 DKC1 DLD DLL1 DLL4 DMGDH DNAJA1 DNAJB13 DNAJC13 DNAJC3 DNAJC5 DNAJC9 DNASE1 DNASE2B DNM1L DOCK6 DOT1L DPH1 DPH3 DPRX DR1 DSCAML1 DSEL DSPP DUSP11 DUSP16 DUSP4 DUSP6 DYM DYNC1I2 DYNC2LI1 DYNLRB1 DYNLT1 DYRK1A DYSF E2F7 ECD ECHS1 EEF1A1 EFCAB11 EFL1 EFTUD2 EGFL8 EGLN1 EIF1 EIF2B3 EIF2S3 EIF3A EIF3C EIF3CL EIF3I EIF3L EIF4G2 EIF6 ELAVL1 ELF1 ELOB ENO1 ENOSF1 ENPEP ENPP7 ENTPD2 ENTPD5 ENTREP3 ENY2 EP300 EPHX2 EPRS1 ERAS ERH ERMARD ESRRA EVA1B EXOSC4 EXOSC7 F13A1 F5 F8 FAAH FAAH2 FAAP100 FAAP24 FAF2 FAM171A1 FAM9A FASN FBLN7 FBXL15 FBXL18 FBXO42 FBXW10B FBXW11 FCGR2B FERRY3 FEZF1 FGF23 FHL2 FHOD3 FKBP11 FLACC1 FLCN FLVCR1 FMR1NB FNDC11 FNDC3B FNTB FOSL1 FOXC2 FOXM1 FOXN2 FOXQ1 FPGS FPR3 FRMPD4 FUBP1 FXR1 FYCO1 FYRD1 FZD8 GABRB3 GAK GARIN3 GAS6 GAS7 GDAP1 GDAP2 GDF11 GEMIN5 GGCX GJA9 GJB3 GK5 GLS GMNN GMPS GNB1 GNG11 GNL2 GOLGA7 GOLGB1 GOPC GPATCH2L GPI GPIHBP1 GPLD1 GPM6A GPN1 GPR63 GRB2 GRHL2 GRIP2 GRSF1 GSC2 GSDMA GSTP1 GTF2A2 GTF3A GTF3C4 H2AC13 H2AC14 H2AC21 H2AC25 H2BC13 H3C1 H3C14 H3C15 H4C2 HAGH HARS1 HAS2 HAUS6 HCAR3 HCN2 HDDC3 HELB HELLS HERC2 HESX1 HEXIM1 HHIPL2 HINFP HIVEP1 HMCN2 HMGB2 HMGCL HMGCS1 HMGN4 HNF1B HNRNPL HPF1 HRC HRH1 HS3ST2 HSD11B1L HSD17B10 HSD17B14 HSD3B2 HSF1 HSP90AB1 HSPA8 HSPB7 HSPE1 HUWE1 ICMT IDE IDH3G IGSF3 IKBKB IL10RA IL12B IL17RE IL1A IL1RAPL2 INSIG1 INTS1 INTS11 INTS15 INTS3 INTS8 IPO11 IREB2 IRF1 ISG20 ITGA9 ITLN1 ITPKA JADE3 JPH4 JRK JTB JUNB KANSL1 KANSL2 KAT2A KATNAL2 KCNB1 KCNC3 KCNIP4 KCNJ16 KCNJ2 KCNJ4 KCTD10 KDSR KEAP1 KHSRP KIF11 KIF18A KIF23 KIF4A KLF5 KLRC4-KLRK1 KLRF2 KLRK1 KPLCE KPNB1 KPRP KRABD2 KRABD5 KREMEN1 KRIT1 KRT17 KRT3 KRTAP10-3 KRTAP13-1 KRTAP20-2 KRTAP20-3 KRTAP3-1 KRTAP9-4 L3MBTL3 LALBA LAMC2 LARP1 LARS1 LCAT LCLAT1 LIAS LIG1 LIN54 LIPN LIPT1 LMO1 LOC102724594 LOXL3 LRFN3 LRP1B LRPPRC LRRC14B LRRC37A LRRC71 LSM10 LSM5 LSM7 LTAP1 LTBP4 LY6K LYPD2 LYSET MAEA MAGEA6 MAGED1 MAK16 MAMSTR MAN1B1 MAP2K1 MAP2K7 MAP3K13 MAP3K6 MAP7D1 MAPK8IP3 MARCHF5 MARS2 MAT2A MATR3 MAX MBOAT4 MBTPS2 MCCD1 MCL1 MCMBP MCRS1 MDFIC MDM4 MED21 MED23 MED7 MEFV MEGF9 MEIOB METAP1 METTL14 METTL26 MICU1 MIF4GD MIOS MIOX MIS18A MITF MKRN1 MLXIPL MMP15 MOCS2 MPP2 MPPED1 MRGPRG MRPL3 MRPL30 MRPL32 MRPL35 MRPL39 MRPL4 MRPL50 MRPS18B MRPS21 MRPS6 MRTFA MS4A15 MS4A2 MSL1 MSS51 MSTO1 MTERF4 MTG1 MTG2 MTMR7 MUC17 MUS81 MYO3A MYO9A NAA20 NAA30 NABP1 NAPEPLD NARF NARS1 NBAS NBN NBPF15 NCAPG NCAPH2 NCEH1 NCKAP1 NDUFA1 NDUFA11 NDUFA2 NDUFA8 NDUFA9 NDUFAF1 NDUFAF8 NDUFB11 NDUFB4 NDUFB5 NDUFB7 NDUFS1 NDUFS3 NDUFS5 NDUFS8 NDUFV1 NECTIN2 NELFCD NEMP2 NF2 NFAM1 NFS1 NHEJ1 NHLRC1 NID1 NKAIN4 NKRF NOA1 NOL9 NOLC1 NOP16 NOSTRIN NRAS NRF1 NRIP2 NRXN1 NSD2 NSL1 NSMCE1 NTN4 NUCB2 NUCLEOLIN NUMA1 NUP35 NUP37 NUP85 NXF3 OASL OPA1 OPLAH OR10G8 OR11G2 OR12D2 OR1J1 OR2AP1 OR2D2 OR4N2 OR4S1 OR4X1 OR56B4 OR5AN1 OR5L2 OR6C65 OR6N1 OR7A5 OR8J3 OR8K1 OR8S1 ORAI3 ORMDL1 OS9 OSGEPL1 OSGIN2 OSR2 OSTC OTOP1 OTUD5 OXTR P2RX4 P2RY13 P4HA2 PAG1 PAK1IP1 PARPBP PARS2 PAX1 PBRM1 PCDH8 PCDHA6 PCDHA7 PCOLCE2 PCP4 PCYT1A PDCD10 PDCD7 PDCL2 PDE8B PDLIM5 PDPK1 PDSS2 PDXP PDZRN3 PEA15 PEDS1 PEDS1-UBE2V1 PELO PEX5 PGC PGD PGLS PGP PHAX PHB1 PHF5A PHLDA2 PIH1D1 PILRA PIP PIR PITPNM3 PKHD1L1 PKIB PLA2G6 PLAAT4 PLEKHH1 PLK3 PLOD3 PLXNA2 PMAIP1 PMFBP1 PMM2 PMPCB PNMT PNPLA4 POLA1 POLB POLD2 POLDIP3 POLE2 POLQ POLR1A POLR1E POLR1G POLR2B POLR2J POLR2J3 POLR3A POLR3E POLR3H POLRMT POP1 POSTN POT1 PPA2 PPCS PPIL1 PPM1D PPM1G PPM1J PPP1CB PPP1R8 PPP2R1A PPP2R2A PPP6C PRAF2 PRDM4 PRDX1 PRELID1 PRH1 PRKCG PRKCQ PRMT1 PRODH PRPF19 PRPF39 PRPF40A PRPF6 PRRC2B PRX PSMA4 PSMA5 PSMD14 PSMD4 PSTK PSTPIP2 PTAR1 PTDSS1 PTEN PTPMT1 PTPN14 PTPN20 PTPRT PWP2 PYGM RAB14 RAB21 RAB2B RAB44 RAB7A RABGGTB RAD50 RAD51B RAD51D RAD54L RAD9A RAN RANGRF RAP1A RAP1GAP RAPH1 RARRES2 RASIP1 RASSF3 RB1CC1 RBBP5 RBFOX2 RBM10 RBM17 RBM33 RBM5 RBMS2 RBX1 RCOR1 RCOR3 REC8 RELL1 RFC5 RFPL3 RGMA RGS19 RGS22 RHEB RHOT1 RIF1 RIMS2 RIPPLY3 RNASEH2C RNASET2 RNF113A RNF114 RNF128 RNF212B RNF213 RNF215 RNF220 RNF31 RNF7 RNFT1 RNMT RPF2 RPGRIP1 RPL10 RPL12 RPL17 RPL17-C18orf32 RPL18 RPL19 RPL22 RPL23 RPL26 RPL38 RPL7A RPN2 RPS13 RPS15 RPS15A RPS17 RPS18 RPS19 RPS24 RPS4X RPS7 RPS9 RSAD1 RSL24D1 RUVBL1 RWDD2A S1PR3 SACK1D SAMD3 SAP30BP SAV1 SCAF1 SCAMP1 SCD SCFD1 SCN3B SCNN1A SCO1 SCO2 SCRT2 SEC14L3 SEC61A1 SEC63 SELENOI SEPHS1 SEPTIN10 SEPTIN14 SEPTIN3 SEPTIN4 SERPINB6 SET SF3B3 SF3B5 SFPQ SFT2D3 SFTPA1 SHBG SHKBP1 SHOC2 SHQ1 SHROOM1 SIAH1 SIGLEC6 SIRPA SIX4 SKA2 SKAP2 SLC22A12 SLC22A25 SLC25A16 SLC25A33 SLC25A39 SLC2A10 SLC35D2 SLC35H1 SLC38A10 SLC39A6 SLC41A1 SLC4A5 SLC6A5 SLC7A1 SLU7 SMARCD1 SMIM10L1 SMIM12 SMU1 SNAP91 SNAPC2 SNCG SNN SNRNP27 SNRPA1 SNRPD2 SNX14 SNX15 SNX30 SOD1 SOD2 SP9 SPACA1 SPACA9 SPAG1 SPC25 SPCS1 SPCS3 SPEG SPINK8 SPNS1 SPO11 SPOCK3 SREBF1 SRFBP1 SRPK2 SRPK3 SRR SRSF1 SSX4 SSX4B STAG2 STAT1 STIP1 STK33 STK40 STRADA STX7 STX8 STYXL1 SUDS3 SULF1 SUMO3 SUPT16H SUPT20H SUPT3H SURF4 SWSAP1 SYCE1 SYDE1 SYDE2 SYP SYS1 SYT1 SYT9 TACC2 TACSTD2 TADA2A TADA3 TAF6 TAOK1 TAS2R39 TAS2R50 TBC1D30 TBCB TBL1Y TCEA2 TCEAL8 TDRP TEAD4 TEKTL1 TERF1 TFG TGM1 TGM2 THAP12 THEMIS2 THG1L THOC6 THTPA TIMM8A TIPARP TM7SF3 TMA16 TMBIM6 TMEM163 TMEM204 TMEM218 TMEM223 TMEM244 TMEM255B TMEM35A TMEM54 TMX1 TNFRSF10A TNFRSF11A TNPO1 TOE1 TOLLIP TOMM70 TOPBP1 TOR4A TP53 TP53BP1 TP53INP2 TPGS2 TPK1 TPPP TRAF3 TRAF6 TRAPPC1 TRAPPC11 TRAPPC3L TRIAP1 TRIB1 TRIM4 TRIM49 TRIM49C TRIM56 TRIP12 TRMT6 TRPM7 TSHZ3 TSKS TSLIG1 TSLIG3B TSPO TSPYL6 TSR2 TSR3 TSSC4 TSTD2 TTC14 TTC17 TTC23 TTC32 TTI2 TTYH3 TUB TUBB TXN2 TXNL4B TXNRD1 TYMS TYW1 U2AF1 UAP1L1 UBA2 UBA5 UBAP1L UBAP2L UBE2D3 UBE2F UBE2J2 UBE2K UBE2N UBE2S UBL5 UGCG UGT8 UNC5D UQCRB UQCRC1 URAD USE1 USO1 USP28 USP50 UTP23 VAC14 VARS1 VAV2 VCP VDAC2 VEZT VKORC1 VPS16 VPS25 VPS28 VPS33A VPS37A VWA5B1 VWC2 WAC WASHC1 WDHD1 WDR18 WDR26 WDR81 WDR83 WDR88 WFS1 WSB2 XAB2 XPO4 XPO5 XPR1 XRCC1 XRCC3 XRCC4 YARS1 YEATS2 YME1L1 YRDC ZBTB7A ZCCHC14 ZDHHC14 ZDHHC19 ZEB1 ZEB2 ZFAND5 ZFP36L1 ZMAT1 ZMPSTE24 ZMYM3 ZMYND12 ZNF124 ZNF143 ZNF225 ZNF280D ZNF30 ZNF326 ZNF395 ZNF398 ZNF445 ZNF575 ZNF583 ZNF593 ZNF628 ZNF688 ZNF763 ZNF771 ZNF843 ZNF850 ZNHIT6 ZPR1 ZSCAN25 ZSWIM7 ZYG11A

Column: 41467_2020_14620_MOESM8_ESM.xlsx-Wood_Lab-Input
Caption: Examining top scoring genes across all cell lines and perturbation types (Fig. **5**)  Supplementary Data 5
Genes (20): BRCA1 DMC1 EME1 EME2 GEN1 MRE11 MUS81 NBN RAD50 RAD51 RAD51B RAD51D RAD52 RAD54B RAD54L RBBP8 SLX1A SLX1B XRCC2 XRCC3

Column: 41467_2020_14620_MOESM8_ESM.xlsx-Wood_Lab-Approved_symbol; 41467_2020_14620_MOESM8_ESM.xlsx-Wood_Lab-HGNC_ID
Caption: Examining top scoring genes across all cell lines and perturbation types (Fig. **5**)  Supplementary Data 5
Genes (21): BRCA1 DMC1 EME1 EME2 GEN1 MRE11 MUS81 NBN RAD50 RAD51 RAD51B RAD51D RAD52 RAD54B RAD54L RBBP8 SEM1 SLX1A SLX1B XRCC2 XRCC3

Column: 41467_2020_14620_MOESM8_ESM.xlsx-Reactome-Input; 41467_2020_14620_MOESM8_ESM.xlsx-Reactome-Approved_symbol; 41467_2020_14620_MOESM8_ESM.xlsx-Reactome-HGNC_ID
Caption: Examining top scoring genes across all cell lines and perturbation types (Fig. **5**)  Supplementary Data 5
Genes (104): ALKBH2 ALKBH3 APEX1 ATM ATR BRCA1 BRCA2 BRIP1 CCNH CCNO CDK7 DDB1 DDB2 ERCC1 ERCC2 ERCC3 ERCC4 ERCC5 ERCC6 ERCC8 FAAP100 FAAP24 FANCA FANCB FANCC FANCD2 FANCE FANCF FANCG FANCL FANCM FEN1 GTF2H1 GTF2H2 GTF2H3 GTF2H4 H2AX LIG1 LIG3 LIG4 MAD2L2 MBD4 MDC1 MGMT MNAT1 MPG MRE11 MUTYH NBN NTHL1 OGG1 PALB2 PCNA POLB POLD1 POLD2 POLD3 POLD4 POLE POLE2 POLH POLR2A POLR2B POLR2C POLR2D POLR2E POLR2F POLR2G POLR2H POLR2I POLR2J POLR2K POLR2L PRKDC RAD23B RAD50 RAD51 RAD52 REV1 REV3L RFC2 RFC3 RFC4 RFC5 RPA1 RPA2 RPA3 RPS27A SMUG1 TCEA1 TDG TDP1 TP53BP1 UBA52 UBE2T USP1 XAB2 XPA XPC XRCC1 XRCC4 XRCC5 XRCC6 ZBTB32

Column: 41467_2020_14620_MOESM8_ESM.xlsx-Zimmerman_73-Input; 41467_2020_14620_MOESM8_ESM.xlsx-Zimmerman_73-Approved_symbol
Caption: Examining top scoring genes across all cell lines and perturbation types (Fig. **5**)  Supplementary Data 5
Genes (72): ANAPC2 ARGLU1 ATM ATR AUNIP BARD1 BRCA1 BRCA2 BRD8 CDK5 CENPW CHD1L CHRAC1 COMMD1 CREM CTDP1 DDX46 EME1 EMSY EPN1 ESCO2 FAAP24 FANCA FANCC FANCD2 FANCE FANCM GTF2B HELLS HJURP HUS1 KDM8 LIG1 LRWD1 MUS81 NUP62 PALB2 PGD PHF12 PNKP PPP1R8 PSMC3IP PTPA RAD51B RAD51C RAD51D RBBP8 RNASEH2A RNASEH2B RNASEH2C RNF168 SACM1L SF3B3 SF3B5 SMC6 SNRNP200 SPACA4 SRSF11 SWI5 TIPRL TONSL TRAIP TRAPPC4 TSC1 UBE2T URB1 WDR48 XKR7 XRCC2 XRCC3 ZNF512B ZNF574

Column: 41467_2020_14620_MOESM8_ESM.xlsx-Zimmerman_73-HGNC_ID
Caption: Examining top scoring genes across all cell lines and perturbation types (Fig. **5**)  Supplementary Data 5
Genes (73): ANAPC2 ARGLU1 ATM ATR AUNIP BARD1 BRCA1 BRCA2 BRD8 CDK5 CENPW CHD1L CHRAC1 COMMD1 CREM CTDP1 DDX46 EME1 EMSY EPN1 ESCO2 FAAP24 FANCA FANCC FANCD2 FANCE FANCM GTF2B HELLS HJURP HUS1 KDM8 LIG1 LRWD1 MUS81 NUP62 PALB2 PGD PHF12 PNKP PPP1R8 PSMC3IP PTPA RAD51B RAD51C RAD51D RBBP8 RNASEH2A RNASEH2B RNASEH2C RNF168 SACM1L SARS1 SF3B3 SF3B5 SMC6 SNRNP200 SPACA4 SRSF11 SWI5 TIPRL TONSL TRAIP TRAPPC4 TSC1 UBE2T URB1 WDR48 XKR7 XRCC2 XRCC3 ZNF512B ZNF574

Column: 41467_2020_14620_MOESM8_ESM.xlsx-Biogrid_PARP1-Input
Caption: Examining top scoring genes across all cell lines and perturbation types (Fig. **5**)  Supplementary Data 5
Genes (278): AAR2 ABL1 ABRAXAS1 AGR2 AIMP2 AIRE APLF APTX ATM ATP5F1A BAG3 BANF1 BANP BARD1 BCL2 BLID BLM BMI1 BRAF BRCA1 BUB1B BUB3 CAND1 CARM1 CASP1 CASP3 CASP7 CASP8 CBX2 CBX4 CCDC8 CD86 CDC34 CDC5L CDK2 CDK8 CDK9 CDKN1A CEBPA CENPA CENPB CETN1 CETN2 CHD1L CHD3 CHD4 CHFR COPS5 CREBBP CTCF CTDSPL2 CTNNB1 CTSB CTSG CUL7 CYLD DAXX DCPS DDB2 DDX21 DDX39A DERL1 DNMT1 DTX3L E2F1 ECD EFTUD2 EGFR ELAVL1 EP300 ERCC6 ERG ESR1 EWSR1 EXOSC1 FAF1 FMNL1 FN1 FOXO1 GSK3A GTF2F1 GZMM H1-0 H1-1 H1-2 H1-5 H2AC18 H2AX H2BC1 H3-3A H3-4 H3C1 H3C6 H4C1 H4C3 HDAC1 HDAC2 HDAC3 HDAC4 HDAC5 HDAC9 HDGF HES1 HEXIM1 HIF1A HIPK2 HMGA1 HMGB1 HMGN1 HMGN2 HMGN4 HNF1B HNRNPH1 HOXB7 HPF1 HSPA1A HSPA2 HUWE1 IKBKG IL24 IMMT ITGA4 IVNS1ABP JUN KAT2B KCTD12 KLF5 KLF8 LARP7 LGALS3 LIG3 LMNA LZTR1 MACROD1 MACROH2A1 MAFF MAFG MAFK MAST3 MED1 MED14 MED17 MED23 MED24 MED6 MED7 MEPCE MOV10 MTA3 MTF1 MYB MYBL2 MYC NCAPD2 NCAPG NCOA6 NF2 NFATC1 NFATC2 NFKB1 NIPSNAP2 NKX2-1 NOTCH1 NPM1 NQO1 NR3C1 NRF1 NTRK1 NXF1 OBSL1 PAN2 PARP1 PARP2 PARP3 PARP9 PCNA PDLIM7 PGR PHB1 PIAS4 PIH1D1 PNKP POLA1 POLA2 POLB POLG2 POU2F1 PPM1G PPT1 PRKAA1 PRKACB PRKDC PRMT1 PRPF8 PTK2 RAD23A RARA RASL10B RBM14 RC3H1 RECQL4 RELA REST RIOK2 RNF144A RNF146 RNF166 RNF168 RNF4 RPA1 RPA2 RPA3 RPA4 RPL10 RPL14 RPL19 RPL27A RPL35 RPS3A RPS8 RRP1B RYK SENP1 SENP3 SHMT2 SIRT1 SMARCA1 SMARCAD1 SNAI1 SNRNP27 SP1 SPP1 SREK1 SSRP1 STUB1 SUPT16H SWAP70 TAF13 TAL1 TCEA2 TCF3 TCF7L2 TERF2IP THRA THRAP3 THRB THRSP TMPO TOP1 TOP2B TOPORS TP53 TRIM14 TRIM28 TRIM29 TUBB TUBB1 TXNIP UBE2I UBE2M UHRF1 UHRF2 UIMC1 USF1 USP36 VCAM1 VHL WDR76 WRN XPC XRCC1 XRCC5 XRCC6 YAP1 ZBTB16 ZBTB9 ZNF423 ZNF746

Column: 41467_2020_14620_MOESM8_ESM.xlsx-Biogrid_PARP1-Approved_symbol
Caption: Examining top scoring genes across all cell lines and perturbation types (Fig. **5**)  Supplementary Data 5
Genes (287): AAR2 ABL1 ABRAXAS1 AGR2 AIMP2 AIRE APLF APTX ATM ATP5F1A ATRX BAG3 BANF1 BANP BARD1 BCL2 BLID BLM BMI1 BRAF BRCA1 BRWD3 BUB1B BUB3 CAND1 CARM1 CASP1 CASP3 CASP7 CASP8 CBX2 CBX4 CCDC8 CD86 CDC34 CDC5L CDK2 CDK8 CDK9 CDKN1A CEBPA CENPA CENPB CETN1 CETN2 CHD1L CHD3 CHD4 CHFR COPS5 CREBBP CTCF CTDSPL2 CTNNB1 CTSB CTSG CUL7 CYLD DAXX DCPS DDB2 DDX21 DDX39A DERL1 DNMT1 DTX3L E2F1 ECD EFTUD2 EGFR EIF3I ELAVL1 EP300 ERCC6 ERG ESR1 EWSR1 EXOSC1 FAF1 FMNL1 FN1 FOXO1 GSK3A GTF2F1 GZMM H1-0 H1-1 H1-2 H1-5 H2AC18 H2AX H2BC1 H3-3A H3-4 H3C1 H3C6 H4C1 H4C3 HDAC1 HDAC2 HDAC3 HDAC4 HDAC5 HDAC9 HDGF HES1 HEXIM1 HIF1A HIPK2 HMGA1 HMGB1 HMGN1 HMGN2 HMGN4 HNF1B HNRNPH1 HOXB7 HPF1 HSPA1A HSPA2 HUWE1 IKBKG IL24 IMMT ITGA4 IVNS1ABP JUN KAT2B KCTD12 KLF5 KLF8 KSR1 LARP7 LGALS3 LIG3 LMNA LZTR1 MACROD1 MACROH2A1 MAFF MAFG MAFK MAPK1 MAPK13 MAST3 MED1 MED14 MED17 MED23 MED24 MED6 MED7 MEPCE MOV10 MTA3 MTF1 MYB MYBL2 MYC NCAPD2 NCAPG NCOA6 NF2 NFATC1 NFATC2 NFKB1 NIPSNAP2 NKX2-1 NOTCH1 NPM1 NQO1 NR3C1 NRF1 NTRK1 NXF1 OBSL1 PAN2 PARP1 PARP2 PARP3 PARP9 PCNA PDLIM7 PGR PHB1 PIAS4 PIH1D1 PNKP POLA1 POLA2 POLB POLG2 POU2F1 PPM1G PPT1 PRKAA1 PRKACB PRKDC PRMT1 PRPF8 PTK2 RAD23A RARA RASL10B RBM14 RC3H1 RECQL4 RELA REST RIOK2 RNF144A RNF146 RNF166 RNF168 RNF4 RPA1 RPA2 RPA3 RPA4 RPL10 RPL14 RPL19 RPL27A RPL35 RPS3A RPS8 RRP1B RYK SENP1 SENP3 SHMT2 SIRT1 SLX4 SMARCA1 SMARCAD1 SNAI1 SNRNP27 SP1 SPP1 SREK1 SRP72 SSRP1 STUB1 SUPT16H SWAP70 TAF13 TAL1 TCEA2 TCF3 TCF7L2 TERF2IP THRA THRAP3 THRB THRSP TIMELESS TMPO TOP1 TOP2B TOPORS TP53 TRIM14 TRIM28 TRIM29 TUBB TUBB1 TXNIP UBE2I UBE2M UHRF1 UHRF2 UIMC1 USF1 USP36 VCAM1 VHL WDR76 WRN XPC XRCC1 XRCC5 XRCC6 YAP1 ZBTB16 ZBTB9 ZNF423 ZNF746

Column: 41467_2020_14620_MOESM8_ESM.xlsx-Biogrid_PARP1-HGNC_ID
Caption: Examining top scoring genes across all cell lines and perturbation types (Fig. **5**)  Supplementary Data 5
Genes (288): AAR2 ABL1 ABRAXAS1 AGR2 AIMP2 AIRE APLF APTX ATM ATP5F1A ATRX BAG3 BANF1 BANP BARD1 BCL2 BLID BLM BMI1 BRAF BRCA1 BRWD3 BUB1B BUB3 CAND1 CARM1 CASP1 CASP3 CASP7 CASP8 CBX2 CBX4 CCDC8 CD86 CDC34 CDC5L CDK2 CDK8 CDK9 CDKN1A CEBPA CENPA CENPB CETN1 CETN2 CHD1L CHD3 CHD4 CHFR COPS5 CREBBP CTCF CTDSPL2 CTNNB1 CTSB CTSG CUL7 CYLD DAXX DCPS DDB2 DDX21 DDX39A DERL1 DNMT1 DTX3L E2F1 ECD EFTUD2 EGFR EIF3I ELAVL1 EP300 ERCC6 ERG ESR1 EWSR1 EXOSC1 FAF1 FMNL1 FN1 FOXO1 GSK3A GTF2F1 GZMM H1-0 H1-1 H1-2 H1-5 H2AC18 H2AX H2BC1 H2BC4 H3-3A H3-4 H3C1 H3C6 H4C1 H4C3 HDAC1 HDAC2 HDAC3 HDAC4 HDAC5 HDAC9 HDGF HES1 HEXIM1 HIF1A HIPK2 HMGA1 HMGB1 HMGN1 HMGN2 HMGN4 HNF1B HNRNPH1 HOXB7 HPF1 HSPA1A HSPA2 HUWE1 IKBKG IL24 IMMT ITGA4 IVNS1ABP JUN KAT2B KCTD12 KLF5 KLF8 KSR1 LARP7 LGALS3 LIG3 LMNA LZTR1 MACROD1 MACROH2A1 MAFF MAFG MAFK MAPK1 MAPK13 MAST3 MED1 MED14 MED17 MED23 MED24 MED6 MED7 MEPCE MOV10 MTA3 MTF1 MYB MYBL2 MYC NCAPD2 NCAPG NCOA6 NF2 NFATC1 NFATC2 NFKB1 NIPSNAP2 NKX2-1 NOTCH1 NPM1 NQO1 NR3C1 NRF1 NTRK1 NXF1 OBSL1 PAN2 PARP1 PARP2 PARP3 PARP9 PCNA PDLIM7 PGR PHB1 PIAS4 PIH1D1 PNKP POLA1 POLA2 POLB POLG2 POU2F1 PPM1G PPT1 PRKAA1 PRKACB PRKDC PRMT1 PRPF8 PTK2 RAD23A RARA RASL10B RBM14 RC3H1 RECQL4 RELA REST RIOK2 RNF144A RNF146 RNF166 RNF168 RNF4 RPA1 RPA2 RPA3 RPA4 RPL10 RPL14 RPL19 RPL27A RPL35 RPS3A RPS8 RRP1B RYK SENP1 SENP3 SHMT2 SIRT1 SLX4 SMARCA1 SMARCAD1 SNAI1 SNRNP27 SP1 SPP1 SREK1 SRP72 SSRP1 STUB1 SUPT16H SWAP70 TAF13 TAL1 TCEA2 TCF3 TCF7L2 TERF2IP THRA THRAP3 THRB THRSP TIMELESS TMPO TOP1 TOP2B TOPORS TP53 TRIM14 TRIM28 TRIM29 TUBB TUBB1 TXNIP UBE2I UBE2M UHRF1 UHRF2 UIMC1 USF1 USP36 VCAM1 VHL WDR76 WRN XPC XRCC1 XRCC5 XRCC6 YAP1 ZBTB16 ZBTB9 ZNF423 ZNF746

Column: 41467_2020_14620_MOESM8_ESM.xlsx-GO_OxPhos-Input; 41467_2020_14620_MOESM8_ESM.xlsx-GO_OxPhos-Approved_symbol
Caption: Examining top scoring genes across all cell lines and perturbation types (Fig. **5**)  Supplementary Data 5
Genes (83): AK2 ATP5F1C ATP5F1D CHCHD10 COA6 COQ9 COX10 COX15 COX4I1 COX4I2 COX5A COX5B COX6A1 COX6B1 COX6C COX7A2L COX7B COX7C COX8A COX8C COXFA4 CYC1 CYCS DLD FXN MECP2 MSH2 NDUFA1 NDUFA10 NDUFA11 NDUFA12 NDUFA13 NDUFA2 NDUFA3 NDUFA5 NDUFA6 NDUFA7 NDUFA8 NDUFA9 NDUFAB1 NDUFAF1 NDUFB1 NDUFB10 NDUFB11 NDUFB2 NDUFB3 NDUFB4 NDUFB5 NDUFB6 NDUFB7 NDUFB8 NDUFB9 NDUFC1 NDUFC2 NDUFC2-KCTD14 NDUFS1 NDUFS2 NDUFS3 NDUFS4 NDUFS5 NDUFS6 NDUFS7 NDUFS8 NDUFV1 NDUFV2 NDUFV3 NIPSNAP2 PMPCB SDHAF2 SDHC SNCA SURF1 TEFM UQCC3 UQCR10 UQCR11 UQCRB UQCRC1 UQCRC2 UQCRFS1 UQCRH UQCRHL UQCRQ

Column: 41467_2020_14620_MOESM8_ESM.xlsx-GO_OxPhos-HGNC_ID
Caption: Examining top scoring genes across all cell lines and perturbation types (Fig. **5**)  Supplementary Data 5
Genes (84): AK2 ATP5F1C ATP5F1D CHCHD10 COA6 COQ9 COX10 COX15 COX4I1 COX4I2 COX5A COX5B COX6A1 COX6B1 COX6C COX7A2L COX7B COX7C COX8A COX8C COXFA4 CYC1 CYCS DLD FXN MECP2 MSH2 NDUFA1 NDUFA10 NDUFA11 NDUFA12 NDUFA13 NDUFA2 NDUFA3 NDUFA5 NDUFA6 NDUFA7 NDUFA8 NDUFA9 NDUFAB1 NDUFAF1 NDUFB1 NDUFB10 NDUFB11 NDUFB2 NDUFB3 NDUFB4 NDUFB5 NDUFB6 NDUFB7 NDUFB8 NDUFB9 NDUFC1 NDUFC2 NDUFC2-KCTD14 NDUFS1 NDUFS2 NDUFS3 NDUFS4 NDUFS5 NDUFS6 NDUFS7 NDUFS8 NDUFV1 NDUFV2 NDUFV3 NIPSNAP2 PMPCB SDHAF2 SDHC SNCA SURF1 TAFAZZIN TEFM UQCC3 UQCR10 UQCR11 UQCRB UQCRC1 UQCRC2 UQCRFS1 UQCRH UQCRHL UQCRQ
